Paper: PMC13575102
Source: Rummagene, which extracts columns of genes from supplementary tables. Genes are given as human symbols even where the study used another organism, and not in the table's order.

Column: 41746_2026_3254_MOESM2_ESM.xlsx-SData_1-names
Genes (411): TUNAR ITGBL1 KIAA1549L PAH MCIDAS EOMES CDC25C GDF3 NETO1 TRIM49B CENPA NEUROG2 HELT PCSK1 SLC6A19 FGB RUMY4 MUC5AC NCAPG MYL2 LMOD3 MYOZ1 SULT1C3 PEG10 MYH3 INSL5 MMP3 NNAT DIO1 DEFA5 CSRP3 ETV1 STMN2 IRGM SGK2 SMPX CAMKV ZPLD1 RDM1 TNMD PKMYT1 RPE65 KIF18B C5orf46 KCNA7 EXO1 IGSF1 PBK CELA3B ECEL1 BBOX1 CASQ1 XIRP2 PKD1L3 UBE2C TROAP SEZ6 MYOG ENTPD8 UGT1A1 CKM MYBL2 CD5L CYP26A1 CPS1 ASB15 SLC6A4 SLC7A4 DHRS7C SPOCK2 EPPIN C22orf42 ANKRD30B MYL1 PLA2G2C KLB KISS1R FOXI3 POLQ IGF2 SYT5 UGT2B11 TNNC1 CDK5R2 IQGAP3 UPK1B KCNA4 UGT1A10 UGT2B15 DUSP13B FGF6 CLEC2L MT4 E2F2 LIX1 GOLGA7B NCAM2 MYH6 TNNI2 FGF20 BMP6 DLGAP5 ACTA1 SSTR1 LOC102723407 MYH7 CCDC63 SMCO1 OTOP3 BRS3 GLP1R C10orf71 INSYN2B MT1B GLRA2 CAMK2A KLK14 SULT1E1 LHX2 DIRAS2 CST2 AKR1D1 CBLN2 OTOR CDC20 OR10A2 CACNG1 UGT1A8 LIPF CBX2 LHX5 SGO1 NEIL3 TLCD3B MROH2A UNC45B GTSE1 SMR3B THRSP SERPINA3 PCARE FGF19 AMH SFRP4 KLHL40 CDCA5 NEK2 GPR85 MYO18B CEACAM5 INSM2 SPSB4 TAF11L12 OMP MYOZ2 C11orf87 ANKRD2 VSIG10L2 GAB4 CDKN3 LHX9 DSCAM MRLN NKX3-2 GRP RUMY1 HJV CFC1B TEX19 THBS2 TRDN AVPR1B SHCBP1 HSPB3 MAGEA12 PLCZ1 GBX2 PRKAG3 TCAP IL37 KLHL1 OR51A7 PLK1 MUC12 SPAG17 TLX1 PNMA5 MYOM2 CRYGD CACNA1I TRPM5 IGFL1 ACTL6B CENPF KCNK16 UGT2B28 NKX6-1 TAC3 VGF SLC5A10 LRRC15 DBH FN1 EFNA2 NR2E1 CATSPERQ DKK4 LRTM1 CPNE9 IGFL2 FAM163B NUF2 LY6G6C IFITM5 MYBPH KCNK9 C19orf85 DPEP1 NRAP MYPN TM4SF20 ZBBX CCNA2 TRIM63 BIRC5 DPT ASPM A1CF AICDA RUMY2 CR2 PROK1 UNC13A SLC5A8 RAD54L SCRT1 TG SLN TSHR NCAPH KCNU1 C1QTNF8 ANLN GGTLC2 LRRTM3 CALML5 ATP1B4 COL10A1 CST1 CAPN12 DUSP29 CHRND CKAP2L ASB10 CD38 ASIC2 ADAM12 NMU ODAM POU2AF2 H3C2 KCNG4 HPR KLHL41 KRTAP5-1 SAA2 TUBB3 AMTN KIF4A MYOM1 UHRF1 SPRR2F ADGRG4 XIRP1 CA3 KRT76 TICRR TDO2 LINC02798 FCAMR CARD18 HNF1A APOBEC2 MYL11 CA1 FOXM1 POU4F1 CHAT TNNT1 OR51M1 HJURP ORC6 GREP1 TPX2 HMX1 IL36RN LRTM2 MYT1 FIMP1 FDCSP PCSK9 TEX15 CHGB MUCL1 DAPL1 CHI3L2 ATP12A SST SLC17A4 CPLX2 TNNI1 CCDC166 STMN4 CDK1 SOX11 BARX1 DGKK UTS2B KY CTAG2 VWC2 HHATL NRIP3 NEB SPTSSB ASZ1 CEL COL1A1 INHBA MYOT ETV4 GRIA4 COL11A1 HRK FNDC1 CYP1A1 ESPL1 MCM10 NPIPA7 GRM8 ZBTB20 MYLK3 HAND1 CCDC194 SUCNR1 SCEL AKR1C3 COL11A2 HOXD1 SYT4 KIF14 TTN SYNPO2L RUMY3 KIF20A CELSR3 BUB1 ERVFRD-1 MYBPC3 SPINK1 NOTUM TRPC5 DEPDC1B SCG3 MMP11 KIF2C LMOD2 E2F7 SGCG MELK MLIP C1QL1 SMYD1 TMEM215 KIF15 NRSN1 DEFA6 CEP55 DMBX1 GPR83 FBXL16 SAA1 CPNE6 KRT9 ALB TSBP1 C10orf90 ACTN2 SOHLH2 BARHL1 COX6A2 TAS2R30 MYOM3 MYL3 GC PRAME SYNGR3 KRT75 RRM2 RUNDC3A CAV3 COLEC10 ASCL5 AQP5 CTHRC1 FBXO40 TOP2A LCN2 TERB2 DYTN TRIM72

Column: 41746_2026_3254_MOESM2_ESM.xlsx-SData_4-High_Risk
Genes (100): EDN1 AURKA IL6 ERBB4 GATA3 IGF1 VEGFA PTPRJ PRKCA CDH13 CIB1 TNF TGFB3 TGFB2 GPER1 IL1B JAK2 CDKN1A PRICKLE1 ZNF268 PDGFB KDR PAK1 PRKAA1 PPARGC1A ITGB1 DAB2IP HRAS BAP1 CLDN3 MAP3K7 DRD2 INHBA PKD1 HMGB1 HRG MDM2 PML THBS1 ING4 SMARCA2 MTOR ACVRL1 ABL1 NF1 IL10 PRKN NPM1 KIT ITGB1BP1 NTRK1 PBRM1 SOX9 PTEN NOTCH1 RBBP4 BMP7 PPP1R9B SMYD2 WNT5A VHL CSF1R SFRP1 TGFB1 APC PKD2 TSC2 PINK1 CUL3 ARID2 ATM CDK1 AKT1 MAP2K1 SIRT6 KAT2B APP PHB1 EP300 RB1 CTNNB1 RBX1 SFRP2 XBP1 STAT3 BMP2 LYN SMAD3 SKP1 LRRK2 SIRT1 GSK3B PTK2B F2R PRKAA2 TP53 STK11 NFKBIZ BMP4 EGFR

Column: 41746_2026_3254_MOESM2_ESM.xlsx-SData_4-Low_Risk
Genes (100): SMAD3 CTNNB1 SKP1 PTK2B STK11 ABL1 CDH13 PRKAA1 ITGB1BP1 IGF1 CUL3 BRCA1 NTRK1 VHL CSF1R MTOR RBBP4 ITGB1 SMARCA2 FGFR1 PML EDN1 PHB1 DAXX PTPRJ SOX9 ATM PKD2 RUVBL1 PRKAA2 GSK3B PRKCA PPP1R9B IL1B XBP1 MAP3K7 RBX1 HMGB1 JAK2 LRRK2 KLF4 F2R PTEN PTPRC TGFB1 NFKBIZ STAT3 CDK1 PKD1 RB1 RACK1 DAB2IP NPM1 BMP4 ING4 RUVBL2 YY1 ARID2 DRD2 NOTCH1 SMYD2 FGFR2 KIT AURKA TAF1 AKT1 GPER1 TP53 SFRP2 PDGFB CREB1 LYN EP300 ERBB4 BMP2 SIRT1 MYC VEGFA THBS1 APP KDR SFRP1 TNF PRKN PRICKLE1 HRAS KAT2A MAP2K1 PAK1 PINK1 WNT5A TGFBR1 TSC2 KAT2B ACTB TGFB2 SIRT6 MDM2 APC BAP1

Column: 41746_2026_3254_MOESM2_ESM.xlsx-SData_8-Gene
Genes (10): EDIL3 KLHL23 SHPRH UGCG ZNF281 IL6ST EHF OSMR ELK3 DPY19L3
